Paper: PMC8599537
Gene lists read by software from the paper's tables and supplementary files (Rummagene). Names were converted to human gene symbols, whatever the organism studied; row order is not kept.

Column: 11357_2021_438_MOESM2_ESM.xlsx-SupplementMarmosetClockCoef_Com-SYMBOL
Caption: Supplementary file2 (XLSX 198 kb)
Genes (387): ABCC9, ACBD6, ACIN1, ACTN1, ACVR2A, ADAMTS6, ADGRB1, AGBL4, AKAP6, AMER2, AMPD3, ANK1, AP1G1, AP3B1, APBA1, APPBP2, ARAP3, ARF6, ARID1A, ARID4A, ARPP21, ARRDC4, ASB18, ASCC2, ASCL1, ATOH8, ATRN, AUP1, AUTS2, BARHL2, BCKDK, BCL11A, BCOR, BDNF, BEND3, BHLHE41, BRPF1, BTBD3, BUD13, C12orf42, C14orf39, C1QTNF5, C6orf62, CACNA1B, CACNA1E, CADM1, CADPS2, CAMK2G, CASZ1, CAV1, CBX6, CBX8, CCDC178, CD34, CDH7, CDIN1, CDYL, CELF2, CELF4, CHPF, CIB2, CIBAR1, COL5A2, COLEC10, COMMD7, CRCP, CREB5, CREBRF, CRH, CTNNA2, CTTNBP2NL, CXXC5, CYLD, CYP7B1, DBX1, DCDC1, DCX, DDX17, DGAT1, DMAP1, DMBX1, DMRTA2, DNAAF10, DNAJA4, DNM3, DOC2A, DPF3, E2F2, E2F3, EBF1, EGR3, EHD4, EIF4G2, EPHA4, EPN3, ERO1A, ETAA1, EVA1C, EVX1, EXOC4, EXT1, EYA1, FANCL, FBRSL1, FBXO45, FEM1A, FEZF1, FEZF2, FGF7, FGFR1, FGR, FIGN, FLI1, FOSL2, FOXB1, FOXD2, FOXG1, FOXO6, FOXP2, FOXP4, FRK, FST, FZD7, FZD9, GFI1, GFRA2, GLI3, GPC5, GPR6, GRIN1, GRIN2B, GRIN3A, GRM1, GRWD1, GTF2A1, GTPBP2, HAND2, HARBI1, HECTD1, HES1, HES5, HEXA, HIF1AN, HMX3, HOXA9, HOXB5, HOXB9, HOXC10, HOXC5, HS3ST4, HTRA2, IER5L, IKZF2, IL1RAPL1, IL20RB, INHBB, INO80D, INPP5F, INSIG2, INSM2, ISL1, ISL2, JARID2, KALRN, KAT6B, KCNA3, KCNK9, KCNMA1, KDELR3, KDM6A, KIF21A, KIF26B, KIF5C, KLF14, KLF7, KLHL14, KLRF2, LDB2, LHFPL3, LHFPL4, LHX5, LINGO1, LMAN1, LNPK, LRMDA, LRP8, LTBP3, MAML3, MAPKAP1, MB21D2, ME3, MED13, MEF2C, MEIS1, MEIS2, METAP1, MICU2, MKI67, MKLN1, MMS22L, MOSMO, MPPED2, MRM1, MSX1, MVB12B, MYF6, NAA15, NAT16, NCKAP5, NCOR1, NDP, NEDD1, NEUROD2, NEUROG2, NF1, NFIA, NFIB, NFYC, NHLRC1, NKX1-1, NKX6-1, NOG, NOL4, NOP56, NPFF, NPTN, NR1I2, NR2F1, NR3C2, NR4A2, NR6A1, NRP2, NSG2, NTM, NTNG1, NTRK3, OLFM1, OSBPL10, OTOR, OTUD7A, PACRG, PAK3, PALM2AKAP2, PAX2, PAX3, PAX6, PAX7, PBX1, PCDH8, PDE1C, PEX14, PHF12, PKN2, PKNOX1, PLEC, PLPPR4, POLG, POU3F1, POU3F2, POU3F3, POU4F1, POU4F2, POU6F2, PPP2R1B, PPRC1, PRC1, PRKD1, PROX1, PSMD7, PTCH1, PTPRC, PTPRZ1, QTMAN, RAI1, RANBP17, RARB, RBFOX1, REPIN1, RERE, RFX4, RFX7, RIC3, RND2, RNF220, RRAGD, RREB1, RSRC1, RUFY3, SAMD4A, SAP30L, SATB2, SCG3, SDK2, SEC23B, SF1, SGCD, SIX2, SIX3, SLC12A5, SLC24A2, SLC25A12, SLC25A24, SLC25A4, SLC35F4, SLC67A2, SLC6A5, SLF1, SMAD7, SMC4, SMUG1, SNX31, SOCS3, SON, SORL1, SOX2, SP5, SP8, SPEN, SPRED2, SRPK1, SST, SSTR2, STK33, STXBP5, STXBP5L, SYNCRIP, TBCA, TBR1, TBX6, TCF7, TEAD1, TENM2, TENM3, TENT5A, TEX264, TJP1, TMEM121B, TMEM218, TMEM53, TMEM63B, TMTC2, TNPO2, TNRC6A, TRIB2, TRIM8, TRPS1, TRRAP, TSC22D1, TSHZ3, TSPO, TUBA1B, TXLNB, UBE4A, UBR3, UBTF, UGGT2, UNC79, UNCX, UVSSA, VASH1, VCAN, VCL, VGLL3, VLDLR, VSIG8, VSX2, VTI1A, VWC2, WNT1, YAP1, ZBTB10, ZBTB20, ZBTB7B, ZC3H14, ZEB1, ZEB2, ZFHX3, ZFTA, ZIC1, ZIC5, ZNF423, ZNF451, ZNF536, ZNF827, ZNRF4, ZSWIM3, ZSWIM8
